Paper: PMC12339599
Gene lists read by software from the paper's tables and supplementary files (Rummagene). Names were converted to human gene symbols, whatever the organism studied; row order is not kept.

Column: 42000_2025_Article_636.nxml-Table_3-Unnamed_0
Genes (5): FGF1, SP1, RENBP, TF, VEGFA
